Paper: PMC4209726
Gene lists read by software from the paper's tables and supplementary files (Rummagene). Names were converted to human gene symbols, whatever the organism studied; row order is not kept.

Column: v1.xml-Table_2-Gene_Locus
Genes (8): CCND2, DUSP10, HSPA12A, LAMA5, LAMC1, MYNN, POLD3, TBX3
